Source: Rummagene, which extracts columns of genes from supplementary tables. Genes are given as human symbols even where the study used another organism, and not in the table's order.

Genes (1687): AAGAB, AAMDC, AATF, ABCA3, ABCA7, ABHD3, ABI1, ABRACL, ACACA, ACAP2, ACOT7, ACSL3, ACSL4, ACTL6A, ACTN1, ACTN4, ACTR2, ACTR3, ADAM10, ADGRE5, ADGRG1, ADK, AGT, AGTRAP, AIFM2, AIM2, AIP, AK1, AK3, AK4, AK6, AKAP13, AKAP17A, AKIRIN1, AKR1B1, AKR1B10, AKR1C1, AKR1C2, AKR1C3, AKT1S1, ALDH1A1, ALDH9A1, ALG12, ALG3, ALYREF, AMD1, AMOTL2, ANAPC13, ANAPC15, ANKHD1, ANKRD11, ANKRD12, ANKRD22, ANO6, ANP32A, ANP32B, ANP32E, ANXA1, ANXA2, ANXA3, ANXA4, ANXA7, AP2M1, AP3D1, AP3S1, APBB1IP, APH1A, APLP1, APRT, AQP1, AREG, ARF1, ARF3, ARHGAP5, ARHGDIA, ARID4B, ARIH1, ARL2BP, ARL4C, ARL5A, ARL5B, ARL6IP1, ARL6IP5, ARPC1A, ARPC2, ARPC3, ARPC5L, ARPP19, ASPH, ASPHD1, ASRGL1, ASXL1, ATG101, ATG2A, ATG3, ATIC, ATMIN, ATP11A, ATP13A3, ATP1B1, ATP1B3, ATP23, ATP2B4, ATP2C1, ATP5F1B, ATP5F1C, ATP5F1D, ATP5MC3, ATP5PB, ATP6V0C, ATP6V1D, ATRX, AVIL, AZGP1, B2M, B3GNT6, B4GALT3, B4GALT4, B4GALT5, BACC1, BAG1, BAG2, BAMBI, BANF1, BASP1, BAZ1A, BAZ2A, BBC3, BBIP1, BBLN, BBX, BCAS2, BCAT1, BCKDHA, BCL2L1, BCL3, BDP1, BEX3, BFAR, BID, BIRC3, BIRC5, BLOC1S2, BLVRB, BLZF1, BOD1L1, BOLA2, BOLA3, BPTF, BRI3, BRIX1, BRK1, BRMS1, BSCL2, BSG, BST2, BTF3, BUB3, C11orf24, C12orf57, C12orf75, C18orf32, C19orf12, C19orf53, C1D, C1R, C1S, C1orf52, C2, C2CD4A, C2CD4B, C3, C4BPA, C6orf141, C9orf78, CACYBP, CALCA, CALD1, CALM3, CALR, CAMK2N1, CAND1, CAPN1, CAPNS1, CARHSP1, CAST, CATSPER1, CAV1, CAVIN1, CAVIN3, CBLC, CBX4, CCAR1, CCDC50, CCDC71L, CCDC82, CCDC85B, CCDC88A, CCDC90B, CCDC91, CCL20, CCL3L1, CCL4, CCL4L2, CCL5, CCND1, CCNG1, CCNY, CCT2, CCT3, CCT4, CCT5, CCT6A, CCT7, CD2, CD24, CD276, CD2AP, CD3D, CD3E, CD44, CD48, CD63, CD69, CD7, CD99, CDA, CDC123, CDC25B, CDC34, CDC42EP1, CDC42EP2, CDC42EP3, CDC42EP4, CDC5L, CDCP1, CDH1, CDH11, CDH3, CDIPT, CDK2AP1, CDK2AP2, CDK4, CDKN1A, CDKN1B, CDKN2A, CDKN2B, CDKN2D, CDKN3, CDR2L, CDV3, CEACAM5, CENPF, CENPW, CEP20, CEP57, CEP63, CEP70, CERS2, CFB, CFL1, CFL2, CHCHD1, CHCHD2, CHCHD7, CHD2, CHI3L1, CHI3L2, CHMP1A, CHMP1B, CHMP2B, CHMP3, CHMP5, CHORDC1, CHPF, CIBAR1, CITED4, CKAP4, CKLF, CKS1B, CKS2, CLCF1, CLDN1, CLIC1, CLMB, CLNS1A, CLPP, CLPTM1, CLTA, CLTB, CMC1, CMTM3, CNBP, CNN2, CNPY2, COA4, COL17A1, COL1A2, COL4A2, COMMD1, COMMD2, COMMD7, COMTD1, COPA, COPB2, COPS2, COPS5, COPZ1, COQ7, CORO1A, CORO1B, COTL1, COX4I1, COX5A, COX6A1, COX6B1, COX7A2L, COXFA4L3, CPD, CPE, CRB3, CREB3, CREB3L1, CREB5, CREG1, CRELD2, CREM, CS, CSAG1, CSK, CSNK1A1, CSNK2A1, CST7, CTAG2, CTBP2, CTDSP2, CTHRC1, CTNNA1, CTNNAL1, CTSC, CTSE, CTSZ, CTTN, CTU1, CTXN1, CUEDC2, CUL2, CUL3, CWC15, CXCL13, CXCL6, CXCR4, CYB5B, CYB5R3, CYBA, CYCS, CYP51A1, CYSTM1, CYTIP, DAG1, DAZAP1, DBI, DCAF13, DCAF6, DCBLD2, DCDC2, DCP1A, DCTN2, DCTN3, DCTPP1, DDA1, DDIT3, DDIT4, DDX21, DDX39A, DDX39B, DDX3Y, DDX46, DDX52, DECR1, DEDD2, DEF8, DEFB1, DEK, DENND2A, DEPP1, DESI1, DGCR2, DGUOK, DHCR7, DHFR, DHRS7, DHRS9, DHTKD1, DHX36, DHX9, DKK1, DMAC2, DMKN, DNAJB11, DNAJC10, DNAJC14, DNAJC15, DNAJC19, DNAJC2, DNAJC21, DNAJC22, DNAJC7, DNAJC9, DNMT1, DNPH1, DNTTIP2, DOK5, DPH3, DPP3, DRAM1, DRAP1, DSEL, DSG2, DST, DTX3, DUSP14, DUSP16, DUSP23, DUSP4, DUSP5, DUT, DVL3, DYNLL1, DYNLL2, DYNLT3, DYRK2, E2F4, EBNA1BP2, EBPL, ECE1, ECH1, ECI1, ECT2, EDIL3, EDN1, EDN2, EDNRA, EEF1A1, EEF1AKMT3, EEF1AKMT4, EEF1B2, EEF1G, EEF2, EFEMP1, EFHD2, EFNB1, EGFL7, EGLN2, EHD1, EID1, EIF1AY, EIF1B, EIF2A, EIF2AK4, EIF2S1, EIF3A, EIF3F, EIF3G, EIF3K, EIF3M, EIF4A1, EIF4A2, EIF4A3, EIF4G1, EIF4G2, ELAVL1, ELF1, ELOF1, ELOVL5, EMC10, EMC2, EMC4, EMC7, EMC8, EMP2, ENDOD1, ENDOV, ENSA, ENY2, EPC1, EPCAM, EPDR1, EPN1, ERBB3, EREG, ERGIC2, ERLEC1, ERVK3-1, ESS2, ESYT1, ETF1, ETFA, ETHE1, ETV5, EVA1A, EVI2B, EXOSC3, EXOSC5, EXOSC7, FABP5, FADD, FADS1, FADS2, FAIM, FAM107B, FAM120AOS, FAM162A, FAM20A, FAM89B, FASN, FAU, FBL, FBLIM1, FBLN1, FBXO17, FBXO32, FBXO45, FGFR1, FGFR1OP2, FGG, FHL2, FILIP1, FKBP10, FKBP1A, FKBP3, FKBP4, FKBP5, FKBP8, FKBP9, FLNA, FLRT3, FNDC3B, FSCN1, FUCA2, FURIN, FUS, FXR1, FXYD2, FYB1, FYTTD1, FZD5, G0S2, G3BP1, G6PD, GABARAP, GABARAPL1, GADD45B, GADD45GIP1, GALNS, GALNT2, GALNT5, GALNT6, GATAD2A, GBP1, GBP2, GCLC, GCLM, GCSH, GDE1, GDF15, GDI2, GFER, GGH, GHITM, GINS2, GIPC1, GIT1, GJA1, GLIPR1, GLRX3, GMNN, GMPS, GNAI2, GNAS, GNG10, GNG11, GNLY, GNPNAT1, GNS, GOLGA4, GOLGB1, GOLIM4, GOLM1, GON4L, GOT1, GPATCH4, GPI, GPN1, GPR183, GPR87, GPSM3, GPX2, GPX3, GPX4, GPX7, GRAMD1A, GRB10, GRB2, GRSF1, GSK3A, GSPT1, GSTP1, GTF2A2, GTF2F2, GTF3A, GTF3C6, GTPBP4, GTSF1, GYG1, GZMA, GZMB, H1-0, H1-10, H1-2, H2AC6, H2AX, H2AZ1, H2AZ2, H3-3B, H4C3, HACD1, HACD2, HACD3, HCST, HDAC1, HDDC2, HDGF, HDGFL2, HDGFL3, HEBP2, HECTD1, HELLS, HERPUD1, HES1, HES4, HEXIM1, HGD, HHEX, HIF1A, HIGD1A, HIKESHI, HINT1, HINT2, HLA-B, HLA-F, HLA-G, HLTF, HM13, HMGA1, HMGA2, HMGB1, HMGB2, HMGB3, HMGCS1, HMGN4, HNF1B, HNRNPA0, HNRNPA1, HNRNPA2B1, HNRNPA3, HNRNPAB, HNRNPC, HNRNPD, HNRNPDL, HNRNPF, HNRNPH3, HNRNPK, HNRNPM, HNRNPR, HNRNPU, HNRNPUL1, HOMER2, HOMER3, HOPX, HPN, HSD17B10, HSD3B7, HSP90B1, HSPA4, HSPA6, HSPA9, HSPD1, HTATIP2, ICAM1, ICAM3, ID2, IDH2, IFI16, IFI27, IFI27L2, IFI30, IFITM2, IFITM3, IGF2BP2, IGFBP4, IGFBP7, IL18, IL20RB, IL2RG, IL32, IL4R, IL7R, ILF3, IMP3, IMPA2, IMPDH2, INSIG1, IP6K2, IQGAP1, IRS1, ISG15, ISG20, ISY1, ITFG1, ITGA1, ITGA2, ITGA3, ITGAV, ITGB1, ITGB1BP1, ITGB5, ITGB6, ITIH5, ITM2B, ITPKA, JAG1, JAK1, JMJD1C, JMJD6, JMJD8, JOSD2, JPT1, JUP, KARS1, KCMF1, KCNJ15, KCNK1, KCNK12, KCNMB4, KDELR1, KDM2A, KHDRBS1, KHDRBS3, KHSRP, KIAA2013, KIF1A, KIF3B, KIF5B, KLF10, KLF13, KMT5B, KPNA2, KPNA4, KPNB1, KRAS, KRT18, KRT7, KRT8, LAD1, LAMB3, LAMC2, LAMP1, LAMP3, LAMTOR1, LARP6, LASP1, LBH, LCN2, LCP1, LDHA, LDHB, LDLR, LEPROT, LGALS1, LGALS2, LGALSL, LIMD2, LLPH, LMAN1, LPGAT1, LPIN2, LPP, LRIF1, LRIG3, LRP5, LRRC42, LRRC59, LRRC61, LRRFIP2, LSM1, LSM14A, LSM3, LSM4, LSM7, LSR, LTAP1, LTB, LTBR, LUZP1, LYAR, LYPD6B, LYPLA1, LYSMD2, MACROD2, MACROH2A1, MACROH2A2, MAD2L1, MAFG, MAGEF1, MAL2, MALT1, MAN2A1, MAN2B1, MANF, MAOA, MAP1LC3B, MAP2K1, MAP2K2, MAP2K3, MAP3K20, MAP3K8, MAP4, MAP4K4, MAPK12, MAPKAP1, MAPKAPK2, MAPRE1, MARCKS, MARCKSL1, MAZ, MBD2, MBD4, MBD6, MBOAT7, MCFD2, MCM3, MCM5, MCM7, MCRIP1, MCTP2, MCUB, MDH1, MDK, ME1, MEA1, MECOM, MED17, MESD, METRNL, METTL1, METTL9, MEX3A, MFAP1, MFGE8, MGAT2, MGAT4B, MGLL, MID1IP1, MIEN1, MINDY2, MISP, MKNK2, MLEC, MLF2, MMD, MMP15, MMP24, MMP7, MOB1A, MORC4, MPC2, MPG, MPHOSPH10, MPZL1, MRFAP1, MRPL11, MRPL13, MRPL14, MRPL15, MRPL18, MRPL19, MRPL21, MRPL3, MRPL38, MRPL4, MRPL47, MRPL48, MRPL50, MRPL51, MRPL54, MRPL9, MRPS11, MRPS12, MRPS15, MRPS16, MRPS22, MRPS24, MRPS30, MS4A6A, MSN, MSRB1, MT1E, MTCH1, MTDH, MTF2, MTG1, MTHFD2, MTHFS, MUC21, MUC5B, MVD, MXD1, MXD4, MXRA7, MYCBP2, MYDGF, MYL12A, MYL12B, MYL6, MYL6B, MYL9, MZT2A, MZT2B, NAA20, NAA50, NABP2, NACA, NACC1, NADSYN1, NAE1, NAMPT, NAP1L1, NASP, NBDY, NBN, NCAPH2, NCBP2, NCEH1, NCOA4, NCOR2, NDFIP1, NDUFA11, NDUFAF6, NDUFB5, NDUFB6, NDUFB7, NDUFB8, NDUFC2, NDUFS6, NDUFS7, NDUFS8, NDUFV1, NDUFV2, NECTIN2, NET1, NETO2, NFE2L1, NFIC, NFKBIB, NFKBIE, NFU1, NGRN, NHERF1, NICOL1, NIFK, NIP7, NIPBL, NKG7, NKTR, NMB, NME1, NME2, NME4, NMI, NNMT, NOB1, NOL8, NOLC1, NOMO1, NOP56, NPDC1, NPM1, NPNT, NQO1, NR2F2, NR2F6, NR3C1, NR4A2, NRP1, NSD1, NSMCE4A, NT5E, NTAN1, NTHL1, NTN4, NUAK2, NUCLEOLIN, NUDT21, NUDT5, NUP107, NUSAP1, NUTF2, OAS1, OAZ1, OCIAD1, OCIAD2, OLA1, ONECUT2, OPN3, OPTN, ORAI1, ORMDL1, ORMDL2, OS9, OSBPL8, OSGIN2, P2RY6, P4HB, PA2G4, PACS1, PAEP, PAF1, PAFAH1B3, PAGR1, PAICS, PAIP1, PAIP2, PAK2, PAK4, PAM16, PANK2, PARD3, PARD6B, PARL, PARP1, PARP14, PARVB, PCBD1, PCBP1, PCDH7, PCLAF, PCNA, PCNP, PCYT1A, PDCD10, PDCD5, PDCD7, PDIA3, PDIA6, PDLIM4, PDZD8, PDZK1IP1, PEBP1, PEDS1, PELI1, PELO, PEPD, PFDN2, PFDN4, PFKP, PFN1, PFN2, PGAM1, PGD, PGLS, PGM2L1, PGM3, PGP, PHB1, PHF19, PHIP, PHYH, PICALM, PIEZO1, PIGC, PIGX, PIM1, PIM3, PIP4K2C, PITPNC1, PITX1, PKIB, PKN1, PLAT, PLAU, PLEK2, PLEKHA1, PLEKHJ1, PLEKHO1, PLGRKT, PLIN2, PLOD1, PLOD2, PLP2, PLPP1, PLPP2, PLS3, PLSCR1, PMAIP1, PMEPA1, PML, PNN, PNO1, POLD4, POLDIP2, POLR1D, POLR2C, POLR2H, POLR2K, POMP, PON2, PPA1, PPFIA1, PPIA, PPIB, PPIF, PPIG, PPM1G, PPME1, PPP1CA, PPP1R10, PPP1R12A, PPP1R14B, PPP1R14D, PPP1R18, PPP1R2, PPP2CA, PPP2R1A, PPP2R3A, PPP4C, PPP4R2, PRCP, PRDX2, PRDX3, PRDX4, PRDX6, PRELID3B, PRMT1, PRNP, PROM2, PRPF38B, PRPF40A, PRRC2C, PRSS23, PSMA3, PSMA4, PSMA5, PSMA6, PSMB2, PSMB3, PSMB7, PSMB8, PSMB9, PSMC4, PSMC6, PSMD1, PSMD11, PSMD2, PSMD8, PSME2, PSMF1, PSMG2, PTBP3, PTGES3, PTGR1, PTGS2, PTMA, PTMS, PTPN1, PTPN2, PTPRC, PTPRF, PTTG1, PVR, PYM1, QDPR, R3HDM2, RAB11A, RAB13, RAB1A, RAB1B, RAB22A, RAB27A, RAB32, RAB34, RAB38, RAB5B, RAB5C, RAB5IF, RAB6A, RAB7A, RAB8A, RABL6, RAC2, RACK1, RAD1, RAD23A, RAD23B, RAD50, RALA, RALB, RALBP1, RAN, RANBP1, RAP2B, RASD1, RBBP6, RBBP7, RBCK1, RBM15B, RBM17, RBM27, RBM3, RBM4, RBM42, RBMS1, RBMS2, RBP1, RCN1, RCN2, RDH11, REL, RELB, REST, REX1BD, RFC4, RGS1, RGS10, RGS16, RGS17, RHEB, RHOA, RHOBTB3, RHOD, RHOF, RHOV, RHPN2, RIDA, RIPK2, RNASE1, RNASE4, RNASEH1, RNASEH2C, RNASEK, RND1, RND3, RNF126, RNF13, RNF19A, RNF212, RNF213, RNF26, RNF41, RNF7, ROCK1, RPN1, RPN2, RPP21, RPP38, RRAS, RRN3, RRP7A, RSF1, RSL1D1, RSL24D1, RSRC1, RTCA, RTN4, RTRAF, RUVBL1, RXYLT1, RYK, S100A10, S100A9, S100B, SAC3D1, SACK1A, SAE1, SAFB, SAFB2, SAP18, SARNP, SCAF11, SCARB2, SCD, SCG5, SCO2, SCTR, SCYL1, SDC2, SDCBP2, SDF2L1, SDHAF1, SDR16C5, SEC11A, SEC11C, SEC13, SEC61A1, SEC61B, SECISBP2, SECISBP2L, SELENOF, SELENOK, SELENOM, SELENOS, SELENOT, SEMA3A, SEMA4B, SEPHS2, SERP1, SERPINA1, SERPINA3, SERPINB1, SERPINE2, SERPINF2, SERPINH1, SERTAD1, SERTAD3, SESN3, SF1, SF3B1, SF3B2, SF3B4, SF3B6, SFN, SFPQ, SFSWAP, SFTPA1, SFTPA2, SFTPB, SFTPC, SFTPD, SGCB, SGPP2, SGTA, SH3KBP1, SHB, SHC1, SHISA5, SHKBP1, SHMT2, SHTN1, SIAH2, SIGMAR1, SKA2, SLBP, SLC16A7, SLC20A1, SLC22A31, SLC25A3, SLC25A39, SLC2A4RG, SLC33A1, SLC35B1, SLC38A1, SLC39A1, SLC39A3, SLC39A8, SLC44A1, SLC6A14, SLC71A1, SLC9D1, SLCO2A1, SLCO3A1, SLTM, SMAD3, SMARCA4, SMARCC1, SMARCC2, SMARCE1, SMC3, SMC4, SMIM10L1, SMPDL3A, SMS, SNAPC5, SNCG, SNF8, SNRNP25, SNRNP70, SNRPA, SNRPA1, SNRPB, SNRPD1, SNRPF, SNRPG, SNRPN, SNTB2, SNU13, SNX21, SNX4, SNX6, SOCS1, SOD2, SOWAHC, SOX9, SPATS2, SPCS2, SPCS3, SPINK1, SPINT1, SPINT2, SPOCK2, SPP1, SPRR1B, SPRR2D, SPTAN1, SPTB, SPTSSA, SQLE, SQOR, SRC, SRGAP1, SRGN, SRP14, SRP19, SRP54, SRP72, SRPK1, SRPX2, SRRM2, SRSF1, SRSF2, SRSF3, SRSF8, SRSF9, SRXN1, SS18L2, SSB, SSR3, ST3GAL1, ST6GAL1, STAMBP, STARD10, STAT1, STAT2, STAT6, STAU1, STMN1, STOML2, STRAP, STX3, SUB1, SUCLG1, SUMO2, SURF4, SUZ12, SYNCRIP, SYNE4, SYNRG, SYT12, SYTL2, TACC1, TACC3, TADA3, TAF10, TAF15, TAF1D, TAF3, TAF7, TALDO1, TAP1, TAP2, TARDBP, TARS1, TBCB, TBCC, TCF3, TCIM, TCP1, TESC, TFAP2D, TFDP1, TFG, TFPI2, TGFA, TGFBI, TGIF1, TGM2, THAP12, THUMPD3, TIA1, TIMCC, TIMM17A, TIMM23, TIMM50, TIMM9, TIMMDC1, TIMP3, TINAGL1, TK1, TKT, TLE1, TLE3, TLNRD1, TM2D3, TM4SF1, TM7SF3, TM9SF1, TM9SF3, TMBIM4, TMBIM6, TMED3, TMEM100, TMEM106C, TMEM123, TMEM126B, TMEM134, TMEM141, TMEM147, TMEM167A, TMEM176A, TMEM176B, TMEM185B, TMEM230, TMEM238, TMEM35B, TMEM37, TMEM41A, TMEM43, TMEM54, TMEM87A, TMEM97, TMF1, TMOD3, TMPO, TMPRSS6, TMSB10, TNC, TNFAIP2, TNFRSF1A, TNFRSF21, TNFSF13B, TNIP1, TNIP2, TNNT1, TOB1, TOB2, TOMM20, TOMM40, TOMM5, TOP1, TOPORS, TOR1A, TOX3, TP53I3, TPD52L1, TPI1, TPM1, TPM2, TPM4, TPRKB, TPT1, TPX2, TRABD, TRAF4, TRAPPC5, TRIB3, TRIM16, TRIM28, TRIM47, TRIM69, TRIR, TRMT10C, TRMT6, TRNP1, TSFM, TSHZ2, TSKU, TSN, TSPAN14, TSPAN15, TSPAN31, TSR3, TST, TUBA1B, TUBA1C, TUBB, TUBB3, TWF1, TXN, TXNDC12, TXNDC5, TXNL1, TXNL4A, TXNRD1, TYMP, TYMS, U2SURP, UAP1, UBA2, UBA5, UBA52, UBALD2, UBD, UBE2B, UBE2C, UBE2D2, UBE2E1, UBE2E3, UBE2I, UBE2L3, UBE2M, UBE2Q2, UBE2R2, UBE2S, UBE2T, UBE2V1, UBE2V2, UBE3A, UBQLN1, UBXN7, UCHL1, UCHL3, UCK2, UCP2, UFD1, UNC45A, UQCRB, UQCRFS1, URI1, URM1, USF2, USP10, USP14, USP15, USP3, USP34, VAPA, VASP, VCAN, VCL, VCP, VDAC1, VDAC2, VMP1, VOPP1, VSIG1, WBP1, WDR18, WDR83OS, WEE1, WWTR1, XRCC5, YARS2, YBX1, YBX3, YES1, YIF1A, YME1L1, YOD1, YPEL5, YWHAB, YWHAQ, YWHAZ, YY1, ZBTB38, ZBTB7A, ZC3H18, ZDHHC12, ZDHHC24, ZDHHC3, ZFAND6, ZFC3H1, ZFP91, ZFR, ZMAT2, ZNF146, ZNF22, ZNF281, ZNF358, ZNF414, ZNF428, ZNF576, ZNF622, ZNF639, ZNF706, ZNF770, ZNF787, ZNRF1, ZWINT
Column: 12967_2022_3620_MOESM2_ESM.xlsx-1_DEGs-Unnamed_6
Caption: bulk RNA-seq dataset were performed by gsva function in the GSVA R package (version 1.4**2**)  Additional file 2: Table S2. Data of epithelial cells analysis. (1) Differential expression genes between epithelial cells from solid and acinar samples; (2) Differentially enriched HALLMARK signatures in epithelial cells from solid and acinar samples; (3) Differentially enriched KEGG pathways in epithelial cells from solid and acinar samples; (4) Gene list of signatures for ssGSEA in bulk RNA-seq dataset of the TCGA LUAD cohort

Genes (541): A1BG, ABHD11, ACAD8, ACADVL, ACP5, ACSF2, ACSL1, ADGRF1, ADGRF5, AGR2, AGR3, AIMP1, AKAP9, ALDH3B1, ALDH6A1, ALDOA, ALDOC, ANKRD37, ANXA5, APLP2, APOBEC3C, APOC1, APOD, APOE, APP, AQP5, ARFGEF3, ARL4A, ARLN, ARMC1, ARSD, ASAH1, ASNSD1, ATP5F1E, ATP5IF1, ATP5MC1, ATP5ME, ATP5MF, ATP5MG, ATP5MJ, ATP5PF, ATP5PO, ATP6V1F, AUTS2, B3GNT7, BCAM, BHLHE41, BIK, BMP3, BOLA1, BPIFB1, C16orf89, C1QA, C1QB, C1QC, C1orf162, C1orf21, C1orf35, C1orf56, C6orf89, CALM1, CAMK2D, CAMTA1, CAPN8, CAPS, CAPSL, CAPZA2, CARD16, CBR1, CBX3, CBX6, CCDC117, CCDC57, CD302, CD52, CD74, CD9, CDC42, CDC42SE1, CDC42SE2, CENPX, CES1, CETN3, CFAP144, CFAP251, CFAP276, CFAP53, CFAP90, CFD, CFDP1, CFH, CHMP6, CIMAP1B, CIMAP3, CIMIP1, CIRSR, CLDN12, CLDN3, CLDN9, CLEC2B, CLIC6, CLU, CMPK1, CMSS1, CNFN, CNOT7, CNOT9, COMMD6, COPS9, COX6C, COX7A2, COX7C, COXFA4L2, CRACR2B, CRIP1, CRIP2, CRYM, CSNK1D, CST3, CST6, CSTB, CTNNB1, CTNNBL1, CTSD, CTSH, CTSS, CUTA, CWF19L2, CXCL16, CXCL17, CYB5A, CYB5R1, CYBB, CYP1B1, CYP27A1, DAAM1, DAP, DCXR, DDT, DDX17, DDX27, DDX41, DEGS2, DEMA1, DEPTOR, DHX40, DNAH11, DNAH5, DNAJC5, DPCD, DPM3, DSTN, DYNC1I2, DYNC2I1, DYNLRB2, DYNLT1, EFNA1, EIF2S2, EIF4E, EIF5A, ELF3, ELK4, ELOC, ELP5, ENO1, ENPP4, ENPP5, EPS8L2, ERO1A, ETS2, EVA1C, EXPH5, EZR, FABP4, FAM13A, FAM229B, FAM3B, FAT1, FBP1, FBXW11, FCER1G, FCF1, FCGRT, FDX2, FGFR3, FGGY, FIS1, FKBP2, FLCN, FMC1, FOXJ1, FOXN3, FRS2, FSAF1, FYRD1, GBP3, GCA, GCAT, GCHFR, GIGYF1, GLIPR2, GLUL, GOLPH3L, GOLT1A, GRAMD2B, GRHL1, GRN, GTF2I, GUCY1A1, GUK1, GULP1, GUSB, HAGHL, HAX1, HDLBP, HHLA2, HILPDA, HK2, HLA-A, HLA-DMA, HLA-DQA2, HLA-DQB1, HLA-DRA, HLA-DRB1, HLA-DRB5, HMGN1, HMGN2, HNMT, HNRNPH1, HNRNPL, HOATZ, HOXB2, HSD17B11, HSD17B8, ID4, IFI6, IFNAR1, IFNGR2, IGFBP2, IGFBP5, IK, IMP4, INHBB, IRF2, IRF7, IST1, JCHAIN, JKAMP, KBTBD3, KCTD12, KIF22, KRT10, KRT19, KRTCAP2, LACTB2, LAGE3, LAMTOR3, LAMTOR4, LAP3, LAPTM4A, LAPTM5, LFNG, LGALS3BP, LGALS8, LGMN, LRRCC1, LSM8, LSP1, LUM, LY6E, LY6K, LY96, MACC1, MAGED1, MAGED2, MARCO, MBOAT2, MCEMP1, MDM2, MDM4, MEAF6, MECP2, MED19, MED31, MEF2C, METAP2, METTL27, MGP, MGST1, MGST2, MLPH, MPZL2, MRPL16, MRPL20, MRPL55, MRPS18A, MRPS21, MRPS6, MS4A7, MS4A8, MSLN, MSR1, MT1X, MT2A, MTA1, MTIF3, MUC1, MUC3A, MUC4, MX1, NAA38, NAPRT, NAPSA, NDRG1, NDRG2, NDUFA1, NDUFA10, NDUFA13, NDUFA3, NDUFA6, NDUFB1, NDUFB2, NDUFC1, NDUFS5, NDUFV3, NECTIN4, NEDD8, NELFE, NKX2-1, NMT1, NRDE2, NUB1, NUPR1, OARD1, OCEL1, OLR1, OMG, OSGEP, OST4, OTULIN, PACSIN3, PCSK1N, PDIA4, PDXK, PET100, PEX2, PFKL, PHKG1, PHKG2, PIAS3, PIGR, PIM2, PIP, PLA2G4A, PMVK, PNKD, PNPLA4, POLR2L, POMC, PON3, PPCS, PPM1K, PPP1CB, PRDX5, PRMT2, PRP4K, PRSS21, PSAP, PTTG1IP, PUSL1, QPCT, QPRT, RABL2B, RAC1, RALGAPA2, RAMP1, RARRES2, RASGEF1B, RASSF3, RBM23, RBM6, RBM8A, RBX1, RFC1, RFX2, RGCC, RIN2, RNF144B, ROMO1, RPA3, RSPH1, RUNX1, RUVBL2, S100A13, S100A14, S100A2, S100A6, S100A8, S100P, SAP30BP, SCGB1A1, SCGB3A1, SCGB3A2, SCIN, SCPEP1, SDHAF3, SEC22B, SEC23A, SEC61G, SELENBP1, SELENOH, SELENOP, SEM1, SERTAD4, SFT2D2, SIL1, SIX1, SLC11A1, SLC25A11, SLC38A10, SLC44A4, SLC5A3, SLC60A1, SLIRP, SLPI, SMDT1, SMIM1, SMIM22, SMIM26, SMIM29, SMIM30, SMIM5, SNRPB2, SNTN, SOD1, SON, SORBS2, SORT1, SOX11, SOX2, SOX4, SPACA9, SPAG16, SPI1, SPMIP6, SPRY1, SRD5A3, SRI, SRSF6, ST6GALNAC1, STAU2, STEAP4, STX4, STYXL1, SUMF2, SUMO3, SUN1, SURF2, SUSD2, SUSD4, SVIP, SYF2, SYNC, SYNGR1, SYT8, TACSTD2, TAF11, TAPBP, TAX1BP1, TCEAL3, TERF1, TES, TFAP2C, TFF3, TFPI, THAP2, THAP7, THBS1, THOC3, TLK1, TM9SF2, TMA7, TMC4, TMED10, TMEM190, TMEM248, TMEM256, TMEM258, TMEM45B, TMEM50B, TMEM59, TMEM60, TMEM9B, TMPRSS11E, TMPRSS4, TMSB4X, TNNI3, TNRC6B, TOMM7, TP53, TRAM1, TREM1, TRIP6, TRMT10A, TRPM4, TSPAN1, TSPAN12, TSPAN13, TSPAN5, TSTD1, TTC3, TXNIP, TYROBP, UBE2G2, UBE2W, UPF2, UQCC2, UQCC5, UQCR10, UQCR11, UQCRQ, USP40, VAMP2, VAMP3, VAMP5, VAMP8, VMO1, VSIG4, VSTM2L, WARS1, WASHC1, WDR46, WFDC2, WFDC3, WLS, WSB1, YEATS4, YWHAE, ZMYND10, ZNF117, ZNHIT1
Column: 12967_2022_3620_MOESM2_ESM.xlsx-1_DEGs-Unnamed_15

Genes (15): CA9, CAD, CCL2, CDC16, COL1A1, DHFR, GALM, IDO1, MKI67, NOS2, PDCD1, PGK1, SLC16A1, SNAI1, VEGFA
Column: 12967_2022_3620_MOESM2_ESM.xlsx-4_Signatures-Unnamed_2

Genes (15): ALDOA, ARG1, CCL7, CD274, COL1A2, DHFR2, DHODH, ESCO2, GALK1, KLHL13, MMP9, SLC16A3, SLC2A1, SNAI2, TNF
Column: 12967_2022_3620_MOESM2_ESM.xlsx-4_Signatures-Unnamed_3

Genes (15): CCL8, CETN3, COL3A1, CTLA4, ENO1, GALT, IL10, IL1B, MMP2, MTHFD1L, PGAM1, PIAS3, SLC16A7, TWIST1, UMPS
Column: 12967_2022_3620_MOESM2_ESM.xlsx-4_Signatures-Unnamed_4

Genes (15): CDK2, CMPK1, COL5A1, CYBB, ENO1, GALE, LAG3, MMP1, MTHFD1, SLC16A8, SOCS3, TPI1, TWIST2, UBA6, XCL1
Column: 12967_2022_3620_MOESM2_ESM.xlsx-4_Signatures-Unnamed_5

Genes (15): CCND1, CCR2, CMKLR1, CMPK2, COL5A2, LDHA, MMP3, MTHFD2, PDCD1LG2, PFKP, PTGS2, SLC5A12, UBE2L6, UGP2, ZEB1
Column: 12967_2022_3620_MOESM2_ESM.xlsx-4_Signatures-Unnamed_6

Genes (15): BIRC3, BTLA, CCNE1, COL4A1, ERO1A, IL4I1, IRF5, MMP12, MTHFD2L, NME6, PGM1, SLC5A8, TPI1, XCR1, ZEB2
Column: 12967_2022_3620_MOESM2_ESM.xlsx-4_Signatures-Unnamed_7

Genes (14): ALDOB, AURKA, CDH2, COL10A1, CSF1R, HAVCR2, HERC1, IL12A, IL6, MMP7, NME7, P4HA1, PGM2, SHMT2
Column: 12967_2022_3620_MOESM2_ESM.xlsx-4_Signatures-Unnamed_8

Genes (12): AURKB, COL11A1, CSF1, HK3, IL12B, MMP11, MRPS17, NME2, SHMT1, TIGIT, VEGFA, XIAP
Column: 12967_2022_3620_MOESM2_ESM.xlsx-4_Signatures-Unnamed_9

Genes (10): CDKN3, E2F1, GART, HK1, IL23A, MXI1, NME4, PLOD2, PML, VSIR
Column: 12967_2022_3620_MOESM2_ESM.xlsx-4_Signatures-Unnamed_10

Genes (10): ADAMTS4, ADM, ATIC, HERC2, HK2, LOX, MYBL2, NME1, PKM, VSIR
Column: 12967_2022_3620_MOESM2_ESM.xlsx-4_Signatures-Unnamed_11

Genes (9): ADAMTS5, BUB1, FN1, FTCD, HK2, HKDC1, NDRG1, NME3, PRPF19
Column: 12967_2022_3620_MOESM2_ESM.xlsx-4_Signatures-Unnamed_12

Genes (8): ANAPC1, GCK, LDHA, LOX, MTFMT, NME1-NME2, PLK1, TUBB6
Column: 12967_2022_3620_MOESM2_ESM.xlsx-4_Signatures-Unnamed_13

Genes (7): AK9, ALDOA, AMT, CCNB1, EXT1, G6PC1, UBE2S
Column: 12967_2022_3620_MOESM2_ESM.xlsx-4_Signatures-Unnamed_14

Genes (7): G6PC2, MCM2, MIF, MTR, PNPT1, SLC25A10, UBE2O
Column: 12967_2022_3620_MOESM2_ESM.xlsx-4_Signatures-Unnamed_15

Genes (7): ACOT7, ENTPD3, G6PC3, GUSB, MCM6, TYMS, UBE2M
Column: 12967_2022_3620_MOESM2_ESM.xlsx-4_Signatures-Unnamed_16

Genes (5): ALDH1L1, ENTPD8, GLB1, PFKFB1, UBE2Q2
Column: 12967_2022_3620_MOESM2_ESM.xlsx-4_Signatures-Unnamed_17

Genes (5): ALDH1L2, ENTPD1, LCT, MAP3K1, PGAM1
Column: 12967_2022_3620_MOESM2_ESM.xlsx-4_Signatures-Unnamed_18

Genes (5): CANT1, LALBA, MTHFR, PYGB, UBE4A
Column: 12967_2022_3620_MOESM2_ESM.xlsx-4_Signatures-Unnamed_19

Genes (5): AK4, B4GALT1, BRCA1, ENTPD4, MTHFS
Column: 12967_2022_3620_MOESM2_ESM.xlsx-4_Signatures-Unnamed_20

Paper: PMC9502652 (part 2 of 3)
